Paper: PMC6447566
Source: Rummagene, which extracts columns of genes from supplementary tables. Genes are given as human symbols even where the study used another organism, and not in the table's order.

Column: 41467_2019_9320_MOESM5_ESM.xlsx-Gene_Expression-Supplementary_Data_2_Dynamically_differential_expressed_genes_DDEGs_and_their_expression_value_log2_in_MDC_and_HDC
Caption: a publicly available time-series RNA-seq data47, which was profiled at ten time points of E**2**  Supplementary Data 2
Genes (1249): MIMS1, EIF4B, ACAA1, ETFRF1, STX10, SPATA13, PLXNA1, PTGES3, RPL13A, PROM2, MAP7D3, CETN3, TMED7, HSPB1, GRPEL2, POLG, RCL1, NIPBL, RAC3, NAB1, DUSP12, MYL6B, CDC42EP4, IDH3A, ING4, COLGALT1, HS6ST3, FKBP4, SPRYD4, FAM25A, ANKRD52, DCAF1, NT5C, TRAK1, KDM7A, CBR4, GDF15, PTMS, CENPU, MMADHC, UBAP2L, TIPIN, DIPK1A, CZIB, ARHGEF2, METTL1, PODXL, ATG2B, RRAS2, UBE2Q2, GALNT7, VPS4B, ZNF512, NDUFA1, WDR73, MIF4GD, DENND2C, IER5, VRK3, H3-5, ACAA2, HDDC3, CCDC138, WSB2, SMARCAD1, MTUS1, PDS5B, MGAT4A, PFKM, SYCP3, DCUN1D2, COX10, TMEM14C, NAP1L1, DLGAP5, TEX35, PYCR1, F11R, MAP4K4, ARL8A, CDKN2C, MYO1E, ALDH7A1, CYTH1, ACSL3, ATP1B1, AP1S3, PUS7L, UPF1, ABHD17C, HACD2, KLHL15, TXNDC16, H2AC4, KRT81, MTERF2, CSNK1A1, OSTM1, CLDN4, LETMD1, TTK, GASK1B, DDX39A, ABHD2, CTSH, CYB5R1, COMMD9, PPFIBP1, CSNK1D, UBE2O, ATP5MC3, AFMID, IER2, TCEAL3, GPATCH4, CCDC112, QSOX1, TSGA10, RAB11A, ATP8B1, PRKAG1, FOSL2, RAB8B, MAN2A2, USP36, NUP210L, GNL3, KLHL2, ADPGK, P4HA2, GPALPP1, NEK2, RPP14, NACA, MYLIP, PLXDC2, FOXJ2, MKRN1, PRORP, ID4, BARD1, CDKN1B, HNRNPA2B1, MRPS11, PCYT2, SAMD4A, MALT1, PATJ, LRIG1, ZNF136, SNX10, EFNA4, ISG20L2, FARSB, PEX1, ZNF561, ING2, SLC48A1, NRBP1, CLDN3, PPIF, TRAF5, ANO6, POLR1D, NAT9, DMXL1, FGD6, UQCC5, FERMT2, LNX1, SNAPC3, ATP13A1, CEP57L1, NFRKB, ZNF441, CCNA2, NDUFAF8, STC2, CACNB3, SCP2, CNBP, DDIT4, ANAPC16, PARP14, RASSF3, SACS, H1-3, MPPE1, SPIRE1, MCM9, ABCB6, AKT1S1, GULP1, METTL23, FNIP1, CDYL2, CTDSP2, ST3GAL5, PHTF1, SSR3, CDK6, MBOAT1, TPT1, SPRING1, MRNIP, ADAM9, PLPPR2, RHOB, FBXW8, KANSL2, HMBS, BTG2, RTL8A, COX17, PCBD2, DBN1, MPZL3, GNL3L, ZNF627, SAR1B, GCH1, TFAP2C, SCFD2, SLC39A14, TXLNG, RAD21, DUS1L, FASTKD4, TNFRSF10B, GMFB, TUBB6, RPS26, RAB29, MTARC2, PEX11A, IFT122, BMPR1A, TUBA1B, UHRF2, ATXN3, RHOC, BCDIN3D, FGFR1OP2, STK17A, RRP9, RMND5A, DOCK6, PAK1IP1, HSD17B11, CPEB4, CD164, AFF1, PODXL2, LTV1, SLMAP, RPL5, UTP23, SKIL, ILF3, ZDHHC21, H2BC9, CDC37L1, ZIC2, ESPL1, IMPA2, BUB1, PPP1R12B, ZNF44, APBB2, UBE2T, PRDM10, ZC3HAV1L, FAM32A, MAPKAPK2, WWC2, ASF1B, MBNL2, ABL2, AFAP1L1, LOXL1, PKD2, CHPF, VEZT, GPR180, ATG12, NUDT12, METTL25B, SUOX, BAZ1A, H3C3, NEBL, ZNF823, UBAC2, ABRAXAS1, ZNF253, RPAP3, HNRNPD, SLC25A30, ZBED8, TSC22D1, CHMP1B, ZNF562, TNFRSF1A, NFKBIA, ACTR6, SMAD7, SKP2, VPS54, TARBP1, RBMS1, USE1, COX5B, MXI1, PMEPA1, PRKAA1, NAT10, PBXIP1, ARHGDIA, GGCX, GOLGA5, CKS1B, LTA4H, KIF15, TEAD4, AKAP9, SOX4, TAX1BP1, SLC16A7, LRRFIP2, C5orf15, DNTTIP2, SMG5, TIMELESS, KLHL28, WDR70, UMPS, TLNRD1, HEATR3, GMNN, TTC8, TASOR, ZNF148, SLC38A2, DMTF1, RPS14, UTRN, OXLD1, SRP54, GKAP1, FLNB, NID2, MRPS33, STAT2, ATP5F1B, AFTPH, ZNF587B, CEP83, RACK1, UTP14A, TXNDC9, RMI1, VCL, TRMT1, MSX2, ATP6V0E1, GOLM1, DNAJC2, POGLUT1, ZNF740, TULP3, RANBP9, TMEM106C, NIN, RPS27, CDCA2, SLC37A3, TNFRSF10A, TMED4, H3C7, MPZL2, TMEM150C, BHLHE40, SPATS2, DICER1, SEC22A, CCNYL1, CDC40, DBF4, SLC39A8, CDKN2AIP, SLC30A1, MACIR, DMAC2L, ANKRD36, MAPK9, RAB24, KRCC1, GPRIN1, RUFY1, MXD3, H1-10, HIVEP1, BTF3L4, TBCD, LRRC45, NDRG1, ZFAND2B, RIMKLB, H3C6, FRMD6, PPP1R12A, NCAPD2, ZNF14, SLC35F6, IDNK, ENOX2, RIT1, ASAH1, RAB25, NOP16, ZNRF2, ADCY3, SLC25A3, PDHB, CEP76, ANKRD36C, CD44, MAT2A, FAM219B, H1-2, SMAD3, COPE, NUP58, TMEM18, REL, CLTB, RRAS, LONRF2, MRPS18C, AFG2A, LYPD6B, LMNB1, TMEM39A, HNRNPDL, SSBP4, ACVR2B, SNX6, LUC7L2, SLC22A5, SEC14L1, USP5, ZNF35, CACYBP, VPS33B, UNC50, TNFAIP8, POLR3G, TTC39A, RREB1, PYGL, ETFA, PIGA, GSKIP, ERBB4, ZNF586, PTPN12, SLC11A2, CARMIL1, N4BP3, SPC24, DUSP1, WDFY3, DIS3L, PPM1K, GPR160, SNRNP70, MCM2, RANBP6, OST4, SINHCAF, SMAD5, PFDN5, NFKB1, ARL1, GATAD2B, ZNF329, SEC61A1, CRY1, RAB20, FARSA, VAMP8, CRABP2, IL17RB, SMARCAL1, SLC49A4, NUFIP1, NDST1, IP6K2, NPNT, DALRD3, ENTPD4, TPRA1, MANBA, ZNF710, DDHD2, WDSUB1, WDR75, KANK2, MBLAC2, PFDN2, PLS1, ECHDC2, TRMT61B, RAB13, TMEM59, ELP6, SLC25A26, COMMD1, PRELID1, CALCOCO1, EIF5AL1, LYPD6, BLZF1, SOWAHC, NKRF, CDC25A, ZNF738, ZNF8, SHISA2, MRPL32, RHNO1, L2HGDH, R3HCC1, H2AC8, DORIP1, DCAF15, PHACTR2, TMEM120A, SCRN3, ST3GAL1, NUP205, JAK2, BACE1, PRIM1, MYNN, FASN, LPGAT1, SLC26A2, KLHDC2, KRI1, MCRIP1, VSIG10, HEBP1, KAT6B, TIPARP, ERBB3, UBL5, ARMCX1, CPLANE1, COL3A1, ATIC, ITGA6, IGFBP2, LRP8, TMSB10, PCBD1, ALAS1, CAMLG, SMARCA4, SEC22C, ZNG1A, WDHD1, MTLN, CD55, RAP1GDS1, CSTA, SRP68, CEP68, LGALS3BP, CD47, HMGN4, SACK1B, MRPL46, SLC16A1, RPL9, DCP1B, RNMT, NEURL1B, MPV17, H4C5, INTS7, POC1A, TSTD1, LAD1, HOMER1, SNRNP200, SMAGP, IRF6, FAM149B1, CSK, KICS2, OBSL1, ELF3, PTTG1, PHLDA1, PIAS1, PPP1R3B, ZNF274, WDR83OS, FIGN, ZNF703, EVPL, RNF181, RNF144B, GIN1, LARP4, TLE3, PBRM1, CBX2, GLMN, TLE1, HYAL2, PSD4, ZNF142, MAL2, WDFY1, HIBADH, MGAT5, FARP1, AMD1, H4C6, VCPKMT, PLGRKT, SNX24, EIF3H, NUP42, PEX13, TCF12, RBM24, HNRNPAB, WDR5B, PEX3, SKAP2, POLR1B, PLPP6, HNRNPH3, YKT6, IQGAP3, HNRNPK, HYOU1, FOXM1, RPL39, USP37, SCAMP1, AMIGO2, ZNF304, B3GNT2, CDR2L, RAD54L2, DDHD1, TMEM263, QKI, EMG1, NAT1, LMAN2L, EIF3G, COA5, RANBP17, CCDC88C, SAP30BP, N4BP2L2, MSMO1, TTC39B, ZBTB7B, ZNF346, IKZF2, BIRC5, RPL4, ADAM10, MPI, ZNF211, CLN6, ZNF708, ARRDC3, ZNF75D, KLHL5, GALK1, RNF26, RUVBL1, PTBP2, RUSC1, SLC5A6, TCEAL1, MED21, CAPG, CD59, IGFBP5, C12orf57, POLR3A, ACTR2, PIP4K2A, PDLIM7, ERGIC1, CGRRF1, PKP2, TAOK3, NECAP1, EIF5B, ZNF552, PTPN6, YBX3, TENT2, RACGAP1, ZNF354B, PPP2R3C, IGFBP3, INO80C, ATR, TEAD2, PPP2R5A, SPTSSA, SLC25A16, SLC50A1, DTNBP1, CLDN12, KIF23, NT5DC2, THAP9, POLD1, CCNL1, DCTN2, ZNF473, H4C8, FNBP1L, COMMD4, RUVBL2, GSG1, CSNK1G3, ZNF17, RPL31, SMPD2, RAB3GAP1, FAM162A, CD46, CRABP1, NME7, RASA2, ADAM32, GTPBP10, TUBB1, SENP8, CENPA, ZNF433, RASSF8, GPRC5C, RPL36AL, RPF2, PMVK, RNF123, MRPL4, CCDC18, DNAJA4, KCTD6, RNFT2, PRPF39, NEDD9, UBE2K, SNX25, AAGAB, ADH5, FANCI, MTRES1, REX1BD, FLAD1, HMGB2, BTBD1, MTX3, ATP2B1, EIF4A2, IL13RA1, MOCOS, C2orf15, NSUN7, SLC25A10, PAN3, ATG14, H4C3, HERC3, ASH1L, ZNF256, MARCHF7, AP4B1, STAM2, UBALD2, RND3, BAZ2A, DNAAF2, HPRT1, NAB2, METTL8, GPR137B, MRPL12, PRKACA, NHERF1, RPP25, CBX4, MAGI3, RNASEH2A, CHAMP1, ATP23, VAPB, DNA2, JMJD6, GTF2IRD1, KIF14, RNF130, TGFBI, ABT1, DSCC1, LIMK1, FAM133B, CDCA7, DDX47, LDLRAD4, ANKZF1, S100A13, TICRR, RAD51AP1, WDR19, DTX3L, TTC27, EAPP, PMPCB, MTERF1, HAUS8, BLM, LIG4, ZNF134, IDH1, BEX4, CAT, ZNF354A, ADCY1, KLHL42, CASP3, DLG5, TSPAN31, C18orf21, CCDC12, USP46, HADHB, FASTKD2, WASHC3, AEN, CCDC124, BNIP1, POLD2, TMEM170B, HHLA2, PEX5, CA12, SLC25A40, NUDT4, ITGB6, EIF4EBP1, RPS27L, SAMD1, PARP9, ISCA1, HIVEP2, ZNF551, CHRNA5, NACC1, FBXO3, EGLN3, NEDD4L, SNX4, MTARC1, JADE2, GLS, MOSPD1, RASEF, ARHGAP5, SEPTIN10, TCOF1, FGD4, REEP4, NCAPH, FJX1, SMIM14, KRT80, BCAR3, TMEM60, CSRP1, TC2N, FANCM, NEMP1, RPL29, DCXR, TROAP, GGPS1, FAM199X, STAM, GAR1, H2AC6, NPY1R, MYD88, DKK1, E2F3, ZNF641, DCDC2, MITD1, GON4L, LMNA, RAB7A, CHDH, MOAP1, RCOR3, ORC1, RARG, DHPS, SS18L2, GADD45GIP1, RAB11FIP1, PDLIM5, PTPN13, SIDT2, ZNF354C, TK1, MBIP, HEY2, CDKL5, RMND5B, SLC25A36, CKAP2L, KLHL8, IRF2, NAXD, YIPF4, TECR, ZMIZ1, KDM5B, CREB3L4, SMUG1, MAN1A1, PNKP, UBE2M, TNPO2, G2E3, CREBRF, PBLD, CERS5, BCS1L, PSD3, BRD4, RPL18A, ZCRB1, BBS4, CBL, RBM6, SEC11A, USP3, RAB5B, WBP2, CCDC14, E2F8, SH3RF1, TOR3A, NUDT16, SLC25A19, NAPEPLD, DAZAP2, PPP1R15B, DNAJC22, ABHD13, MREG, UBE2D3, RIC8B, LACC1, UAP1, ARF6, EPS15L1, ADSS2, SNUPN, PARP6, TRIM24, TAGLN, ATF2, FTL, SUPV3L1, ATF6, REPS2, SEH1L, DDX59, TWF1, CDK2, IPO9, SNX1, PDE12, GALNT1, SLC35B4, ASXL2, PCDH10, RPS6KA5, SGMS2, S100A16, CHCHD6, GCLM, POLE2, MAP4K5, C1GALT1C1, LDLRAD3, CCDC122, CTPS2, ZNF675, SLC39A6, HOMER3, MINPP1, CRADD, TFDP1, CC2D1A, AGBL5, PDCD4, IL1R1, TCP11L2, TPM4, ZNF749, ITGB3BP, MTIF3, MYO1B, JUNB, PLEKHA8, RNF149, TRIM28, UPF3A, RAB40B, DYNC1I2, TBC1D30, KLHL12, H4C4, FEM1C, IRF2BP2, C6orf62, HACD3, MGLL, PDK1, WDR43, ARHGEF11, YTHDC1, H3C2, SQSTM1, C2orf68, BBS5, ZFAND6, PRR7, R3HDM1, ISYNA1, PAWR, TRMT10A, CIB1, NSUN5, RNF214, PDSS2, SYT10, LIMA1, WASF3, JUND, TPD52L1, LTBR, HMGXB3, MRPL15, WDR35, TMED9, DTL, TMEM205, LACTB, COA7, ERC1, TBCEL, UQCRQ, SOX13, NECTIN1, DCLRE1B, TACC1, PTCD3, STK38L, NOP2, DIMT1, GLMP, MRPS14, TIMP2, TUBGCP3, PPIP5K2, PALLD, FAM174B, ACOX1, ANXA2, SRSF2, GRB14, PRC1, RETREG2, BRCA2, GATAD2A, BAZ1B, HSPA8, ZC3H8, RASA3, SCRN1, CFL2, PAFAH1B2, BNIP2, ZNF490, SHMT2, RFC2, CDKN3, ZNF442, SOCS2, H2BC3, TRPM4, TIMMDC1, EIF2D, ASNSD1, UPK3B, PHC3, LAMTOR3, H2AX, TGDS, CXCR4, RPL37A, FIG4, TUBA1A, PHLDA3, RAD50, GDF11, ATG5, EDN1, TM9SF2, CBX8, IFRD2, MCUB, H3-3B, SAT1, QTRT1, UBN2, AIG1, DEPTOR, CCDC137, FERRY3, H3C8, SAP30, THSD4, POLR1A, PMAIP1, TYK2, GPRC5A, ZNF280C, ARNT2, RAD23A, ZNF24, SEC63, DDX46, PLEKHA6, ZC3H13, GFOD1, SDHC, ATMIN, TANC1, RAMAC, PAPSS2, SLC27A3, RIOK1, H4C2, CDC16, PXK, HOXC13, SPC25, FN1, ST6GALNAC2, FAF2, PRKCD, GMPPB, TRIP4, NABP1, CDK17, FAM114A1, UNC13D, IFI27L2, ATF7, SLC60A2, DDX21, SLC25A37, MTMR6, KIF3A, LAMB2, METRNL, ATP11A, SMAD6, FZD5, ERMP1, GSC, BCL9L, ZNF547, IDH2, C5orf24, FHL1, JARID2, ATP8B2, ZNF548, EXOC4, EFNA1, TPM1, PITX1, TRPC1, CENPN, MED13L, EFNB2, SLC35B3, MICU1, KLF9, NME6, ORMDL1, ZSCAN2, SLC9D1, CAD, NOTCH3, YWHAG, GNS, TMEM87B, CEP192, LHFPL2, AGFG1, TIFA, ATF5, RLN2, CPAP, SLC44A1, UBE2B, SHLD2, SSBP2, OAZ2, DNMT1, ACTR1B, POLR3D, UACA, ARMC6, CBX5, HOXC11, CDCA3, BIRC6

Column: 41467_2019_9320_MOESM6_ESM.xlsx-Gene_Expression-Supplementary_Data_3_Dynamically_differential_expressed_genes_DDEGs_and_their_expression_value_log2_in_TA-MDC_TA-HDC
Caption: half of them (1188) were in the combined TA-M&HDC types (Fig. 6d, Supplementary Data **3**)  Supplementary Data 3
Genes (1069): GLI1, GYS1, POLD1, MGAT5B, JUNB, HOXA5, G2E3, MFHAS1, SLC38A10, H1-3, LYSMD3, ITPK1, PFDN2, AGAP2, CDK17, RBM48, KRT83, KLK6, DNMT3A, ADSS2, FAM13A, SPRYD4, SACS, SPRING1, CALM1, B4GALT3, MLXIPL, RBM34, NAPEPLD, UNC13D, SH3GL3, MAPRE3, LYPD6, SKIDA1, NCOA1, MARCHF7, INHBE, GPR137B, KLLN, ALS2CL, EEF1AKMT3, ZNF740, NUCB1, UBE2A, YJEFN3, FSCN2, TRPS1, ETV6, BARD1, AARD, CHMP1B, PABIR2, HEATR3, DIP2B, PACC1, USP46, HOMER2, ZNF552, CDC25A, PTPN2, TMEM38A, UHRF2, TRIM33, SDHC, HAPLN3, PPIP5K2, PARP9, SKP2, TICRR, FAM110B, SLC25A53, EFR3B, DARS1, RFC5, NUP205, FAM234B, UPF3B, NKAP, SNX4, DET1, DNAH1, EHF, MMP19, PRKACA, CYP4F11, SAP30, XRN1, KRTCAP3, PARP14, DENND5B, AFF3, GPC4, DNAJC12, SLC25A16, CREBL2, DDX50, CGRRF1, LAMTOR3, GLS, IFT56, MRPL42, ADCY1, HEG1, SRP54, WDR44, ISYNA1, TRIM47, SLC30A1, LIMS1, GDF11, AP1M1, STK11IP, PTPN21, FURIN, GNL3, CCNT2, LPGAT1, HACD2, IL13RA1, NPTN, CCNB2, PCLAF, AGBL5, BTN3A2, CLDN12, FRMD3, ZNF132, HNRNPD, IGDCC3, ATF1, PTPN12, REEP1, KLHL28, SMIM3, ABHD17C, TYSND1, QTGAL, TBXAS1, KLHDC1, OLFML2B, TBC1D16, LDB3, RASSF8, BTBD1, CCDC146, NTN4, TRIM65, ADH5, BMP7, PCBP4, NDST1, BCL2, SCD5, HPSE, SLC9A6, HIPK2, KAT6B, SEC14L1, PBX4, ZIC5, ATF3, SNX1, TPD52L1, PLEKHA2, PMPCB, SUPT7L, SSPN, ITGB6, SLC16A3, PALD1, SERPINE2, TFDP2, MRPL30, PDLIM3, PPFIA3, PLXNA4, ATL1, ELOVL4, ABCG2, PRR15, RCL1, ZIC2, PTGER2, COMTD1, FAM219B, NRDE2, NR4A1, PAPSS2, IL17RB, EGLN3, CD63, FLNB, KDM7A, FHL1, INPP1, NUP62CL, MACIR, HECTD1, SYT10, BTN2A2, EEF1B2, CXCR4, HSD17B11, TECR, NABP1, SYT3, FAM177A1, SMAD3, LRR1, ZNF530, SLC25A5, SNX6, IP6K2, PDIA5, DBF4, STAT1, NFIB, TET2, CGREF1, CTSH, ZNF708, BAIAP2, LAMP1, HPRT1, LACTB, SPATA13, AP4S1, AMDHD1, ZBTB45, SLC26A11, PSMA6, H3C7, DTNB, IRS1, SLC25A14, GPR161, SLC44A1, RWDD4, RBMS1, PGPEP1, ZMYND10, HOXA6, RABL2A, CD47, ZNF512, STEEP1, DCDC2, DTL, PHC1, GLUD2, MAP7D3, SLC39A11, POLR3G, ZDHHC13, GATAD2A, H2AC8, TNS1, LGALS3BP, ARMC10, SNX10, GTF2I, CD276, STK26, FAHD2A, ZNF385A, CLYBL, MBNL3, BCAT2, TMSB10, SDK2, TIPRL, FAH, ANAPC1, PHLDA1, PNKD, DCAF15, SLC5A6, ELF4, FGFR1, HERC1, TMEM39A, WWC2, IMPA2, GATAD1, ZNF514, COL3A1, ETFB, SAMD12, RDH16, ZNF473, EMCN, HOOK2, ASIC1, ADAM32, FZD9, QRICH2, BDH2, FN1, ARMC2, VDR, ADGRV1, ZNF564, REL, CBX3, ZNF93, H4C8, BMPR1B, LCTL, KLF2, GAREM2, ISG20, NTF4, MYL6B, TTC32, RAB8A, EIF4EBP2, RAPGEF3, NCKAP5L, SHISA2, SHROOM1, ZNRF2, SLC26A2, MALL, HOXC10, MTERF1, PRC1, NDRG1, MAFG, PECR, SMAD6, SLC23A3, CFAP92, TMCC3, HOXA7, TGDS, AFF1, SNAPC5, PYGL, ZNF92, DLGAP5, OLFML3, ZNF280C, ACADL, GALNT7, LONRF3, DNAJC2, ANKRD39, TCEAL1, CSPG5, IKZF2, ELK3, IRF2BP2, UNC50, DUSP2, PSME4, PLXNB1, PLEKHO2, LETMD1, RAB40B, FYN, EIF2B4, ST3GAL1, KDM3A, ZNF738, FASN, IP6K1, NACA, AIFM1, CHAMP1, KSR2, COPG1, VSIG10L, HNRNPA2B1, NR2C1, SECTM1, SCAF11, P4HA2, ACTG1, KIF3C, TRMT61B, NARF, CACNA1D, AP1S3, UACA, TMSB15B, VPS37D, SCAF1, SACK1B, FLT1, DNAJC3, IBSP, IGFBP6, CCNYL1, PODXL, N4BP2L1, ID4, SMIM10L2A, NDUFS2, ZNF134, ZNF24, SNX17, ITGB5, SPRED2, FBXO3, BCL2L11, DDHD2, WDFY1, M6PR, FARSA, PLPP5, GPC3, DGLUCY, TAOK3, DOCK3, NCKAP5, IL27RA, PPP1CB, NOD1, UBALD2, MITD1, GLYCTK, ZNF584, DLG5, SPRY1, OSBPL8, UGP2, PRTFDC1, TAF2, RORA, GCDH, TIPIN, CD59, SPTSSA, TRIM44, ZNF585A, CHGA, HOMER3, ADGRA2, CLIP2, INTS6L, NKRF, IER2, TANK, TET1, ZNF329, BCORL1, PELI1, ABLIM3, SLC27A5, HSH2D, SAR1A, TUBB6, ADK, RTL8B, DNAJA4, CDK6, SAV1, KANK1, GPRC5C, MANBA, CHCHD6, ZWILCH, B3GNT2, NUP42, FAM25A, GSG1, CPLANE1, TMEM221, RAB20, TMEM59L, BST2, SLC4A3, PHKA2, ST3GAL5, LNX1, TPRA1, TMEM150C, SMAGP, C2orf15, BCAS2, RMI1, ANKIB1, GTPBP10, C18orf21, NUDT9, KMT2D, NUDT4, MAPK1IP1L, NOTUM, TMEM163, KIAA1549, GTF2IRD2, VPS54, LGALS3, EIF4EBP1, SLC37A3, TK1, PSMD14, DTX3L, FYCO1, TGOLN2, ASTL, FMNL2, PMAIP1, HERC5, DNAJB2, JUND, PRPH, TCEAL4, RPF2, RAD23A, THSD4, CETN3, LMO2, PCED1B, FERMT2, NHERF1, DGKA, IDNK, BLM, FES, TMEM254, HIGD1A, CCDC110, ZNF274, ZCCHC24, TMT1B, SLC4A8, CNNM3, EMILIN1, ARHGEF6, UFSP2, COA5, PGAM2, ENGASE, IRS2, DTD2, H1-2, SESN1, ZNF449, EMP1, NMI, KCNC3, PTRHD1, STAT6, TSPAN5, GULP1, GATA2, RAB37, RUNDC3B, CIB1, FBXO34, ELOVL6, SGSH, N4BP2L2, ZP3, ARID3B, KRCC1, PYURF, TMBIM6, EPS15L1, ANKAR, PKM, MMGT1, PPP1R3B, ZNG1B, CYP27B1, NPAS2, LRIG2, DENND2C, HRK, JAK2, PHC3, LRP6, LMAN2L, ZNG1A, LARS2, PITX1, ACOX1, VCPKMT, CENPN, SAMD4A, AMPD1, RCCD1, CPAMD8, POLE2, TFDP1, SCML2, HMGB2, PCBD1, CDKN3, WASF3, TRIM9, NUBPL, PML, FN3K, IRF2, RAB10, WDR43, FIG4, WNT5A, BATF3, FAM184B, CA12, PPM1K, SUPV3L1, SLC25A10, LARP6, NR2C2AP, RND1, NAP1L1, DUSP6, MANSC1, METTL1, SLC49A4, FAM161A, MCRIP1, KIAA1143, TNS3, MAL2, MAST3, GSAP, TRAPPC11, ERC2, SLC30A3, MOSPD1, ARF6, ENOX2, SF3B6, TGFBI, COCH, DORIP1, WSB2, PRKAR2A, FANCM, SLC25A40, NT5DC2, DIS3L, CHPF, IQCB1, SLC16A1, SLC39A6, HSPA8, RASL11A, ASH2L, RLN2, CCDC112, PLAC1, LAMP2, SOCS2, SLC25A42, HTATSF1, ADAMTS7, HS6ST2, HEY2, YBX3, RNF113A, PRELID3A, SLC25A4, GET3, COX5B, ABHD2, ERVMER34-1, CALR, BEX4, WDHD1, PDE6A, HS1BP3, FGD6, RAB11FIP1, SEMA4C, IQCN, ZSCAN22, MZF1, NGRN, ADAM9, IGFBP3, IGFBP2, BMAL2, TNFAIP8, LSM4, SIN3B, KIFBP, IFIH1, UBE2M, CRACDL, TMTC3, CLN8, PKP2, FBXL22, LRIG1, FAM149A, RPSA2, FCGR2B, TBC1D2B, RTL8A, SLCO3A1, LRRC20, ADPRHL1, ALDH16A1, ZNF417, MFGE8, TEX19, BEX2, SEPTIN9, NR2F2, HOXC9, GABARAPL1, FAM81A, RNASEH2A, SEPTIN10, PGLYRP2, KRT81, TSPAN15, DPYSL5, CFAP97, MPDZ, ARHGEF25, RAP2C, KRT80, RHOB, SSTR2, JAK3, EDARADD, CLEC2D, BAX, TUBA4A, PLA2G12A, LSM1, KHK, SLC41A3, LEKR1, B4GALNT1, STYX, SLC9D1, MPV17L2, RPP25, CAT, C1GALT1C1, KALRN, TOGARAM1, MCUB, SOBP, IKBIP, FANCI, SLC1A2, ZDHHC9, ZNF197, INSYN1, KLRG2, KCNIP3, SYCE2, TLE1, CENPU, KLHDC8B, TPM1, TP53I3, BTN3A1, CDC42EP4, ADAM12, KRAS, HERC6, METTL27, NAP1L5, TCEAL3, H2BC5, RHEBL1, COL4A4, RAP1GDS1, ANKRD36, BPGM, USP54, SPACA6, IDH1, WDR83OS, PDE8A, STARD13, RASL11B, SAMD1, TM2D2, DNAJC22, STX1A, SFTPD, AKT1S1, CPT1C, SCML1, CEP57L1, ABCA12, BIRC5, SEMA7A, GALNT6, SHMT2, ANKRD10, DDA1, NAB1, SDC1, LAPTM4A, ZNF14, PPP2R3C, ASF1B, TNS2, PRR5L, RND3, ADCK2, VEZT, EML5, TMA16, H3C2, CLDN23, ILDR1, SELENOI, ARF4, ABTB1, CDKL1, RBPMS2, DDX47, ITGA5, ZNF75D, CD8A, LMBR1L, GTPBP3, FSTL4, TRAK1, CDKN2AIP, HSPB1, RCN3, SEPTIN6, SLC25A43, CALD1, USP21, ANXA2, TRIM28, ZNF586, GNG4, AP3B2, POLR3A, ORMDL1, FKBP11, SLC15A2, EAPP, H3C8, SARNP, BUB1, RBMX2, COQ2, DDIT4, TMEM150A, MERTK, RBMS2, BRCA2, ADCY3, RFX1, ERMP1, ARRDC3, SLC1A1, TFAP2C, TCOF1, ZSCAN2, ESPL1, APOLD1, TMEM42, SNX3, AK9, ANKZF1, IGFBP5, BRD10, ING2, CARD14, CYP51A1, KLHDC9, GKAP1, CLDN3, SHISA5, KANSL2, CDYL2, ATP8A2, L2HGDH, CALCOCO1, KIF23, MMADHC, MBOAT1, MICU1, SMIM10L1, CA11, TMEM31, SPIRE1, DRC2, CD37, SEMA3F, MTRF1L, SCFD1, SNAPC3, TXNDC16, HS6ST3, RBBP7, DCLRE1B, MAGI3, RCC1L, KLHL26, SSC4D, ARHGAP5, PALM3, ZNF506, RPL31, PRDX2, MATN3, DOCK8, ATG14, LRP1, LMO1, TRIM38, KRIT1, ISL2, TLNRD1, MAN2B1, TROAP, MYO1E, SEMA4B, PROM2, PXYLP1, KLHDC2, RTL8C, ZC3HAV1, STYK1, CHST10, MAPRE2, COL4A3, AKAP9, TTC39B, DAG1, PEBP1, POM121C, HEATR5A, CRLF1, ATP6V0A4, BAZ2B, TLN2, PARP16, ARNT2, PARP12, ETFA, TIMELESS, DCXR, BBX, FCHO1, MRPL33, CCDC124, ANKRD36B, MREG, GRTP1, UPF3A, MED13L, THNSL1, SLTM, BRD4, SINHCAF, PMS1, PHF6, TXNDC9, RAB19, PABIR3, PEX13, IL17RD, NPY1R, DSCC1, ARID4B, PRXL2A, PLXND1, BRF2, STK38L, ELF5, TANC1, BAG4, FARP1, HDDC3, SMIM7, HAUS8, RCN2, INSL3, SLC38A1, UTP14A, IRF1, RBM43, ZNF324B, SOCS3, BEX3, FBF1, UNC5B, NHS, SLC39A8, ZNF837, MFSD6, METRNL, USE1, H3C6, CRABP1, PCID2, ADAM10, CGNL1, CDKL5, MPPE1, LIMK1, MGAT2, H1-4, ZSCAN30, ERBB3, WDR83, SOWAHC, DOCK11, RASA3, CDC16, SAMD9, STRN3, SCFD2, RASGRF1, TWF2, TUBA1B, ABCB4, E2F8, ORMDL2, CUL4A, ANKRD36C, ACSL1, VASH2, SLC6A16, RIMKLB, B3GALNT2, MAP2K1, BAZ1A, FAM133B, NAB2, OBSL1, FKBP3, MBNL2, SNCG, SCAMP5, SMARCAD1, RAB8B, TOMM20, H2AC6, CCDC40, GNAI2, CFL2, LYPD6B, GPN1, CTPS2, ZMIZ1, PCYOX1L, SLC16A5, TSPAN3, SYNPO, NXPH4, DHPS, FAM178B, PAQR5, SOX4, MTURN, SLC16A7, ERO1B, MXRA7, PLXNC1, GCH1, PDLIM5, MAST1, SLC12A8, MED26, HSD17B6, PRPF39, FAM184A
